Paper: PMC11291168
Source: Rummagene, which extracts columns of genes from supplementary tables. Genes are given as human symbols even where the study used another organism, and not in the table's order.

Column: media-1.pdf-5-Protein
Genes (11): SLURP1, TENM1, LIG1, FN1, EMD, CST1, DDX56, RAB14, ANXA8L1, ELOVL1, PGM2
